Gene lists read by software from the paper's tables and supplementary files (Rummagene). Names were converted to human gene symbols, whatever the organism studied; row order is not kept.

Genes (19): LRRK2, PRICKLE1, LPL, FXYD5, ETV4, TMEM108, SLIT1, KLK7, CAPN3, TMC6, NELL2, ST3GAL5, LGALS1, KLK10, MYH10, IGFBP6, KCNK5, LRP4, BCHE
Column: ol-16-04-4871.nxml--Gene_symbol
Caption: of the significant genes with the top20 k.in rank change values are listed in **Table I**  Validation results of the significant genes with top20 k.in rank change valuesLRP4TMEM108ETV4CAPN3KLK7TNRC6C-AS1FXYD5KCNK5ST3GAL5KLK10PRICKLE1BCHENELL2IGFBP6LOC102724312LPLSLIT1MYH10LGALS1LRRK2

Paper: PMC6144229
